Paper: PMC11046295
Source: Rummagene, which extracts columns of genes from supplementary tables. Genes are given as human symbols even where the study used another organism, and not in the table's order.

Column: main.nxml-Table_2-Gene; mmc1.pdf-1-Gene; mmc1.pdf-2-Gene; mmc1.pdf-5-Unnamed_0
Genes (8): CATSPER2 CPD DDX28 FHAD1 OTOGL SETX SFMBT2 SRCAP

Column: mmc1.pdf-7-Markers
Genes (8): ATF4 CD34 CD3D CD68 CD79A GNLY HBD S100A8
